Paper: PMC7071238
Gene lists read by software from the paper's tables and supplementary files (Rummagene). Names were converted to human gene symbols, whatever the organism studied; row order is not kept.

Column: nutrients-12-00422.nxml--Unnamed_0
Caption: modulatory action of CR in senoinflammation suggest potential therapeutic effects of CR on aging (**Table 1**)  Changes in parameters in senoinflammationCytokinesIL-6IL-7IL-13IL-11IL-6RIL-2RATNF-αTNF-βCheomokinesMCP-1 (CCL2)MCP-2MIP-1α (CCL3)MIP-3αMMPs, GFs, etc.MMP2MMP3MMP9MMP12MMP13MMP14HGFEGFRFASIGFBP2MetabolismER stressAutophagyLipid accumulation
Genes (16): CCL8, EGFR, FAS, HGF, IGFBP2, IL11, IL13, IL6, IL6R, IL7, MMP12, MMP13, MMP14, MMP2, MMP3, MMP9
